Gene lists read by software from the paper's tables and supplementary files (Rummagene). Names were converted to human gene symbols, whatever the organism studied; row order is not kept.

Genes (16): CXCL8 IL10 IL11 IL13 IL15 IL16 IL17A IL1A IL2 IL3 IL4 IL5 IL6 IL7 IL9 TXLNA
Column: ECE3-9-3837.nxml--Site_ID; ECE3-9-3837-s001.docx-0-Location
Caption: birds. Samples were collected from 22 different sites: five situated on the mainland and **1**  Genetic indices and geographical characteristics for each sampling unitIL1IL2IL3IL4IL5IL6IL7IL8IL9IL10IL11IL12IL13IL14IL15IL16IL17M1M2M3M4M5

Paper: PMC6468070
